Paper: PMC11022289 (part 2 of 3)
Gene lists read by software from the paper's tables and supplementary files (Rummagene). Names were converted to human gene symbols, whatever the organism studied; row order is not kept.

Column: CTM2-14-e1659-s004.xlsx-SRCs_vs_PRCs-Unnamed_2
Genes (2428): A1CF, A2M, AAMDC, AARS1, AASDHPPT, AATF, ABCB9, ABCC3, ABCF1, ABHD12, ABHD14B, ABHD17A, ABLIM1, ABO, ABR, ABRACL, ACAA1, ACAA2, ACAP2, ACLY, ACO2, ACOX1, ACSF3, ACSL1, ACSL4, ACSL5, ACSS2, ACTB, ACTG1, ACTN1, ACTN4, ACTR2, ACTR3, ADAM10, ADAM17, ADAM28, ADAM9, ADAMDEC1, ADAP1, ADD3, ADGRE5, ADGRG1, ADISSP, ADNP, AFTPH, AGGF1, AGO2, AGPAT3, AGR2, AGR3, AHCTF1, AHCYL1, AHNAK, AIF1, AIFM1, AIMP1, AK1, AK4, AKAP1, AKAP11, AKAP13, AKAP9, AKR7A2, ALDH1B1, ALDH2, ALDH6A1, ALDOA, ALG5, ALKBH5, AMD1, ANAPC13, ANAPC5, ANG, ANK3, ANKIB1, ANKRD11, ANKRD12, ANKRD17, ANKRD28, ANKRD36C, ANKRD37, ANKRD40CL, ANKRD44, ANO9, ANTKMT, ANXA1, ANXA11, ANXA4, ANXA5, ANXA7, AP1G1, AP2S1, AP3S1, APBB1IP, APIP, APLP2, APMAP, APOL6, APP, APPL1, APRT, AQP9, ARCN1, AREG, ARF1, ARF6, ARFGAP3, ARFGEF1, ARFGEF2, ARFGEF3, ARGLU1, ARHGAP18, ARHGAP26, ARHGAP27, ARHGAP32, ARHGAP4, ARHGAP5, ARHGDIA, ARHGDIB, ARHGEF12, ARHGEF5, ARHGEF7, ARID1A, ARID1B, ARID4B, ARL2, ARL2BP, ARL4C, ARL6IP1, ARL6IP5, ARMC10, ARMCX3, ARPC1B, ARPC2, ARPC3, ARPC4, ARPC5L, ARSD, ASAH1, ASCC2, ASH1L, ASH2L, ASPH, ASS1, ATF3, ATF4, ATF6, ATF7IP, ATG3, ATIC, ATM, ATMIN, ATOX1, ATP10B, ATP13A3, ATP1A1, ATP1B1, ATP1B3, ATP2A2, ATP2B1, ATP2C2, ATP5F1A, ATP5F1D, ATP5F1E, ATP5MC2, ATP5ME, ATP5MF, ATP5MG, ATP5MJ, ATP5MK, ATP5PD, ATP6AP1, ATP6AP2, ATP6V0C, ATP6V0D1, ATP6V0E1, ATP6V1F, ATP8B1, ATP9A, ATR, ATRAID, ATRX, ATXN2, ATXN7, ATXN7L3B, AUP1, AVL9, AZGP1, AZI2, B2M, B3GNT5, B4GALT1, B4GALT5, BACC1, BACE2, BACH1, BAD, BAG4, BAG5, BAIAP2, BAIAP2L2, BANF1, BASP1, BAX, BAZ2A, BAZ2B, BBX, BCAP31, BCAR1, BCAS2, BCL11B, BCL2, BCL2L1, BCL3, BCLAF1, BDH1, BDP1, BECN1, BEX2, BID, BIN1, BIN2, BIRC6, BMPR2, BNIP3L, BNIP5, BOD1L1, BOLA2, BPNT2, BPTF, BRCC3, BRD4, BRD7, BRD9, BRWD1, BSDC1, BSG, BTF3L4, BTG1, BTG2, BTN3A2, BUD31, BZW2, C11orf58, C12orf75, C19orf33, C1D, C1GALT1, C1QA, C1QB, C1QBP, C1QC, C1orf54, C5AR1, C6orf132, C8orf33, C9orf152, CAAP1, CACUL1, CACYBP, CALCOCO2, CALHM6, CALM1, CALM2, CALM3, CALR, CALU, CAMK2N1, CAMKK2, CAMTA1, CANT1, CANX, CAPG, CAPN2, CAPN5, CAPNS1, CAPZA1, CAPZA2, CARD19, CASC3, CASK, CASP8, CAST, CAT, CBFA2T2, CBX5, CCAR1, CCDC112, CCDC12, CCDC124, CCDC137, CCDC186, CCDC47, CCDC57, CCDC85B, CCDC88A, CCDC91, CCDC93, CCL15, CCL20, CCND1, CCND2, CCNG1, CCNH, CCNK, CCNL1, CCNL2, CCNT2, CCNY, CCPG1, CCR10, CCSER2, CCT2, CCT5, CCT6A, CCT7, CD22, CD247, CD27, CD2AP, CD300E, CD3G, CD44, CD47, CD48, CD52, CD53, CD55, CD63, CD69, CD74, CD79A, CD81, CD9, CD99, CDA, CDC123, CDC25B, CDC34, CDC42, CDC42EP4, CDCP1, CDH1, CDH17, CDHR1, CDIPT, CDK10, CDK12, CDK13, CDK4, CDK5RAP3, CDK6, CDX1, CDX2, CEACAM5, CEBPA, CEBPB, CEBPD, CELF2, CEMIP2, CENPB, CEP170, CEP290, CEP295, CEP350, CEP63, CERS2, CERS6, CERT1, CES2, CES3, CETN2, CFAP20, CFAP298, CFAP68, CFB, CFL1, CFLAR, CGN, CHCHD10, CHD2, CHD4, CHD8, CHDH, CHMP1A, CHMP1B, CHMP2A, CHMP2B, CHMP4C, CHMP5, CHPF, CHPT1, CHURC1, CIAO1, CIAO2A, CIAO2B, CIB1, CISD1, CISD2, CKAP4, CKS1B, CKS2, CLDN15, CLDN3, CLDN4, CLDN7, CLEC5A, CLIP1, CLK1, CLMN, CLNK, CLPTM1L, CLTA, CLTB, CLTC, CMAS, CMBL, CMC4, CMIP, CMPK1, CMSS1, CMTM4, CMTM6, CNBP, CNDP2, CNIH1, CNIH4, CNN3, CNOT1, CNOT2, CNPY2, CNPY3, COBL, COG4, COG5, COL16A1, COL8A1, COMMD3, COMMD6, COMT, COPA, COPB1, COPB2, COPE, COPG1, COPS5, COPZ1, COQ8A, COQ9, CORO2A, COTL1, COX14, COX17, COX20, COX5B, COX6A1, COX6B1, COX6C, COX7A2, COX7B, COX7C, COX8A, COXFA4L3, CPD, CPNE3, CPNE7, CPT1A, CRACR2B, CREBZF, CREG1, CREM, CRIP1, CRKL, CRYBG1, CRYBG3, CSDE1, CSF1, CSGALNACT2, CSNK1E, CSNK2A1, CSNK2A2, CST3, CST7, CSTB, CTBP2, CTDNEP1, CTDSPL, CTNNB1, CTNND1, CTSA, CTSB, CTSD, CTSS, CTSW, CTSZ, CTTN, CUEDC2, CUL2, CUL3, CUL4B, CUL5, CUTA, CUX1, CXADR, CXCR4, CXXC5, CYB561, CYC1, CYCS, CYFIP1, CYP2S1, CYP3A5, CYP51A1, CYRIB, CYTH1, DAG1, DAPL1, DBNDD2, DCAF5, DCAF7, DCAF8, DCP1A, DCTN3, DDAH2, DDC, DDI2, DDOST, DDR1, DDX17, DDX18, DDX19A, DDX19B, DDX21, DDX24, DDX39A, DDX39B, DDX3X, DDX42, DDX5, DDX55, DDX6, DEFB1, DEK, DENND1B, DENND4C, DERL1, DFFA, DGAT1, DGKH, DHRS11, DHRS7, DHX38, DHX9, DIAPH1, DICER1, DIDO1, DKC1, DLG1, DLGAP4, DMAC1, DMAC2L, DNAJA1, DNAJA2, DNAJA4, DNAJB1, DNAJB6, DNAJB9, DNAJC10, DNAJC15, DNAJC2, DNAJC21, DNAJC3, DNAJC7, DNM2, DNMBP, DNPH1, DNTTIP2, DOCK8, DOK2, DOK4, DPM1, DPM3, DSC2, DSG2, DSP, DST, DSTN, DTD1, DUSP1, DUSP2, DUSP3, DUSP4, DUSP6, DYNC1H1, DYNC1I2, DYNC1LI1, DYNC1LI2, DYNLL1, DYNLT1, DYNLT3, DYRK1A, DYRK2, DYRK4, E2F4, EAF2, EBPL, ECI2, ECPAS, EDC4, EDEM3, EDF1, EDIL3, EEA1, EEF1A1, EEF1B2, EEF1D, EEF1E1, EEF1G, EEF2, EEIG1, EFCAB14, EFHD2, EFNA1, EFNA3, EFNB2, EFTUD2, EGFR, EGR1, EHF, EI24, EID1, EIF1, EIF1AY, EIF2AK1, EIF2AK2, EIF2S3, EIF3A, EIF3B, EIF3D, EIF3E, EIF3G, EIF4E, EIF4G1, EIF4G2, EIF4G3, EIF4H, EIF5A, ELAPOR1, ELF1, ELF3, ELMO3, ELOA, ELOB, ELOC, ELOF1, ELP5, EMB, EMC4, EMD, EMP1, ENAH, ENC1, ENO1, ENOSF1, ENTPD2, ENTPD5, ENY2, EP300, EPAS1, EPB41, EPB41L1, EPB41L4B, EPCAM, EPHA2, EPHB2, EPPK1, EPRS1, EPS8, EPS8L2, EPS8L3, EPSTI1, ERBB2, ERBB3, ERCC5, ERGIC1, ERH, ERLIN2, ERN2, ERO1A, ERP29, ERP44, ESCO1, ESD, ESF1, ESRP1, ESRP2, ESYT2, ETNK1, ETS1, ETS2, ETV6, EVL, EWSR1, EXOC3, EXOSC4, EXOSC6, EXOSC7, EXPH5, EZR, F11R, F13A1, FABP1, FABP5, FAHD1, FAM120A, FAM120AOS, FAM13A, FAM168B, FAM174C, FAM177A1, FAM199X, FAM3A, FAM3D, FAM53C, FAR1, FASN, FAT1, FAU, FBL, FBLIM1, FBP1, FBRS, FBXL15, FBXL6, FBXO32, FBXO34, FCER2, FCGBP, FCGRT, FDPS, FERMT1, FGD4, FILIP1L, FKBP5, FKBP9, FLII, FLNA, FLNB, FLOT1, FMC1, FMN1, FMR1, FNBP1L, FNBP4, FNDC3A, FNDC3B, FOS, FOSB, FOSL2, FOXO3, FOXP1, FPR1, FRG1, FTH1, FTL, FUCA1, FUCA2, FUT3, FXYD3, FYB1, FYTTD1, FZD5, G3BP2, GABARAPL1, GABARAPL2, GABPB2, GABRE, GALNT1, GALNT3, GALNT5, GALNT6, GALNT7, GANAB, GAPDH, GATAD1, GATC, GCC2, GCHFR, GCN1, GCNT1, GCSH, GDI1, GDI2, GFM1, GFPT1, GFUS, GGA1, GGCT, GGH, GGNBP2, GHITM, GIMAP4, GIMAP7, GIT1, GK5, GLCE, GLG1, GLO1, GLS, GLTP, GMDS, GMPPA, GNA11, GNAI2, GNAQ, GNAS, GNB1, GNE, GNG4, GNG5, GNL3L, GOLGA2, GOLGA3, GOLGA4, GOLGA7, GOLGB1, GOLM1, GOLM2, GON4L, GOPC, GOSR1, GOT2, GPAT4, GPATCH2L, GPBP1, GPCPD1, GPI, GPR160, GPR171, GPR65, GPRC5A, GPRIN3, GPX2, GRB2, GRN, GRPEL1, GRTP1, GSE1, GSN, GSPT1, GSTO1, GSTP1, GTF2F2, GTF2H5, GTF2I, GTF3A, GUSB, GZMH, GZMK, GZMM, H1-0, H1-10, H1-2, H1-5, H2AC12, H2AC25, H2AC6, H2AZ1, H3-3B, H3C2, H3C4, HACL2, HADHA, HADHB, HBEGF, HCLS1, HCST, HDAC1, HDAC2, HDAC5, HDDC2, HDLBP, HECTD1, HELZ, HELZ2, HEPH, HERC4, HERPUD1, HES4, HEXA, HEXB, HGS, HGSNAT, HIGD1A, HILPDA, HINT1, HINT2, HIPK2, HLA-A, HLA-B, HLA-C, HLA-DMA, HLA-DMB, HLA-DPA1, HLA-DPB1, HLA-DQA1, HLA-DQA2, HLA-DQB1, HLA-DRA, HLA-DRB1, HLA-DRB5, HLA-E, HLA-F, HM13, HMGB1, HMGB2, HMGCS1, HMGCS2, HMGN3, HMGN4, HNF4A, HNMT, HNRNPA0, HNRNPA1, HNRNPA2B1, HNRNPA3, HNRNPAB, HNRNPD, HNRNPH1, HNRNPR, HNRNPU, HNRNPUL1, HNRNPUL2, HOOK1, HP1BP3, HSD11B2, HSD17B4, HSF1, HSH2D, HSP90AA1, HSP90AB1, HSP90B1, HSPA1A, HSPA1B, HSPA5, HSPA6, HSPA8, HSPB1, HSPD1, HSPE1, HSPH1, HTATIP2, HTATSF1, HUWE1, HYAL2, IARS2, ICA1, ICE1, ID1, ID2, ID3, IDH1, IDH2, IDH3G, IDI1, IDS, IER2, IER3, IER5, IFI27, IFI27L2, IFI6, IFITM3, IFNAR1, IFRD1, IFT20, IFT25, IFT57, IGF2R, IGFBP4, IGFBP7, IKBKB, IKZF3, IL10RB, IL13RA1, IL2RB, IL32, IL6ST, IL7R, ILF2, IMMT, IMPA2, INAVA, INF2, INO80D, INO80E, INSR, INTS1, INTS10, IQGAP1, IQGAP2, IRAK1, IRAK3, IRF2, IRF2BP2, ISG20L2, ISOC2, IST1, ITFG1, ITGA4, ITGA6, ITGAX, ITGB1BP1, ITGB4, ITM2B, ITM2C, ITPA, ITPR2, ITPR3, ITPRID2, IVNS1ABP, IYD, JAG1, JMJD1C, JOSD1, JPT1, JUN, JUNB, JUND, JUP, KANSL1, KARS1, KAT6A, KAT6B, KAT7, KCMF1, KCNK1, KCNK6, KCTD3, KDELR1, KDELR2, KDELR3, KDM2A, KDM4B, KDM5A, KDM5B, KDM5C, KDM6A, KDM6B, KDSR, KGD4, KHK, KHSRP, KIAA0232, KIAA1671, KIAA2013, KIDINS220, KIF13B, KIF16B, KIF3B, KLF10, KLF13, KLF2, KLF4, KLF5, KLF6, KLF9, KLHL24, KLHL36, KLK1, KLRD1, KMT2A, KMT2C, KMT5A, KMT5B, KPNA4, KPNA6, KPNB1, KRR1, KRT10, KRT18, KRT19, KRT20, LAD1, LAMA3, LAMA4, LAMB1, LAMB3, LAMC2, LAMP2, LAMTOR2, LAMTOR4, LAMTOR5, LARP1, LARP1B, LAS1L, LASP1, LAX1, LBH, LBR, LCMT1, LCN2, LCP1, LCP2, LDLR, LENG8, LEPROTL1, LGALS1, LGALS3, LGALS4, LHFPL2, LIMD2, LIMK2, LIMS1, LIPH, LLGL2, LMAN1, LMNA, LMO7, LNPEP, LONP2, LPCAT2, LPIN2, LPP, LRATD1, LRP10, LRP11, LRPPRC, LRRC57, LRRC58, LRRC75A, LRRFIP2, LSG1, LSM1, LSM2, LSM3, LSM4, LSM6, LSP1, LST1, LTB, LTBP4, LTN1, LUC7L3, LXN, LY6E, LY75, LY96, LYAR, LYSMD2, LYZ, LZIC, MACC1, MACF1, MAF, MAFF, MAGI3, MAGOH, MALL, MALSU1, MAML2, MAN1A2, MANF, MAP1LC3B, MAP3K2, MAP4, MAP4K5, MAP7, MAPK1IP1L, MARCHF6, MARCKS, MARK2, MARVELD2, MARVELD3, MAST4, MAT2A, MAU2, MAVS, MAX, MAZ, MBD2, MBNL1, MBOAT2, MBOAT7, MBP, MBTPS1, MCCC2, MCFD2, MCL1, MCM7, MCU, MDK, MDM2, MDM4, MEA1, MEAF6, MED1, MED10, MED13, MED15, MED29, MED4, METRNL, METTL26, METTL9, MFN1, MFSD6, MGA, MGAT4B, MGLL, MGME1, MGMT, MGST1, MIA2, MIA3, MICAL2, MICAL3, MICOS10, MICU2, MIDN, MIEF1, MIF, MIS18BP1, MISP, MITD1, MKLN1, MKNK2, MLEC, MLF1, MLF2, MLLT6, MLPH, MLXIP, MMP15, MMP19, MNAT1, MNT, MOB1A, MON1B, MON2, MORC3, MORF4L1, MPC2, MPHOSPH8, MPLKIP, MPP1, MPRIP, MRGBP, MROH1, MRPL13, MRPL18, MRPL2, MRPL20, MRPL23, MRPL27, MRPL3, MRPL33, MRPL36, MRPL42, MRPL47, MRPL50, MRPL51, MRPL55, MRPS12, MRPS15, MRPS18A, MRPS21, MRPS24, MRPS26, MRPS30, MRPS33, MRPS34, MRPS35, MRPS6, MRPS9, MS4A6A, MSL1, MSN, MSRB2, MT1X, MTDH, MTIF2, MTIF3, MTLN, MTM1, MTPN, MTR, MTUS1, MUC1, MUC12, MUC13, MUC2, MUC20, MUC4, MVD, MVP, MXD1, MYADM, MYC, MYCBP, MYCBP2, MYD88, MYH14, MYH9, MYL6, MYO15B, MYO1D, MYO1E, MYO1G, MYO5B, MYO5C, MYO6, MYO7B, MYO9A, MYOF, N4BP1, N4BP2, N4BP2L2, NAA10, NAA20, NAA38, NABP1, NABP2, NACA, NAE1, NAMPT, NAP1L4, NAPRT, NBEAL2, NBN, NBR1, NCAPD3, NCEH1, NCF1, NCF2, NCKAP1, NCLN, NCOA3, NCOA4, NCOA7, NDFIP2, NDRG1, NDUFA1, NDUFA3, NDUFA5, NDUFA6, NDUFAB1, NDUFAF2, NDUFB1, NDUFB10, NDUFB6, NDUFC2, NDUFS1, NDUFS2, NDUFS3, NDUFS4, NDUFS5, NECTIN1, NEDD4L, NEDD9, NELFCD, NELFE, NENF, NET1, NEU1, NFAT5, NFATC2IP, NFIA, NFIB, NFIX, NFKBIA, NFKBIZ, NGLY1, NHERF1, NHSL1, NHSL3, NIBAN1, NIBAN2, NICOL1, NIFK, NIPAL3, NIPBL, NIPSNAP2, NKAP, NKG7, NKTR, NLRC5, NLRP3, NME1, NME2, NME4, NMT1, NOA1, NOL3, NOL4L, NOL8, NOM1, NOP10, NOP16, NOP53, NOP56, NOTCH1, NPC2, NPDC1, NPEPL1, NPEPPS, NPIPB15, NPLOC4, NPM3, NR4A1, NRARP, NRAS, NRBP1, NRIP1, NSA2, NSD3, NSF, NSFL1C, NSMF, NTHL1, NTMT1, NTPCR, NUCB2, NUCKS1, NUDT1, NUDT2, NUDT21, NUDT3, NUDT5, NUFIP2, NUMA1, NUMB, NUP214, NUP50, NUPR1, NUS1, OAF, OAZ1, OCLN, ODC1, ODR4, OGDH, OGT, OPTN, ORMDL1, ORMDL2, OS9, OSBPL11, OSBPL2, OSBPL8, OSCAR, OST4, OTUD7B, OXNAD1, OXR1, OXSR1, P4HA1, P4HB, PABPC1, PACSIN2, PAFAH1B2, PAFAH1B3, PAIP2, PAK2, PAM16, PARD6B, PARP4, PARP8, PATJ, PAWR, PBRM1, PBX1, PBXIP1, PCCA, PCF11, PCK1, PCM1, PCMTD1, PCNP, PCSK7, PCYOX1, PDCD4, PDCD6, PDCD6IP, PDE12, PDE4B, PDE8A, PDGFA, PDIA3, PDIA6, PDK4, PDLIM5, PDLIM7, PDXK, PDZD8, PEA15, PEBP1, PECAM1, PELI1, PEMT, PEPD, PER1, PER2, PERP, PET117, PEX1, PEX26, PFDN1, PFDN4, PFDN5, PFN1, PGD, PGK1, PGM1, PGM3, PGRMC1, PHACTR2, PHACTR4, PHC2, PHC3, PHF14, PHF20, PHF20L1, PHF3, PHF6, PHGR1, PHKB, PHLDA1, PHLDA2, PHLDA3, PIBF1, PIEZO1, PIGT, PIK3C2A, PIK3C2B, PIK3IP1, PIK3R1, PIK3R2, PILRB, PIM3, PITPNB, PKM, PLA2G12A, PLA2G2A, PLAAT3, PLAGL1, PLAGL2, PLBD1, PLCB1, PLCB4, PLCG2, PLEC, PLEKHA1, PLEKHG6, PLIN2, PLIN3, PLK3, PLOD2, PLP2, PLPBP, PLPP2, PLPP5, PLS3, PLXNA3, PLXNB1, PLXNB2, PMEPA1, PMM2, PNISR, PNN, PNP, PNPLA2, PNPT1, PNRC1, POF1B, POFUT1, POLB, POLE3, POLR1H, POLR2A, POLR2C, POLR2F, POLR2G, POLR2H, POLR2I, POLR2J3, POLR2L, POM121, POP7, POR, POU2F1, POU2F2, PPA2, PPARA, PPDPF, PPFIBP1, PPIA, PPIB, PPIG, PPIH, PPIP5K2, PPP1CA, PPP1CB, PPP1R10, PPP1R12A, PPP1R15A, PPP1R15B, PPP2CA, PPP2R5A, PPP2R5E, PPP4R2, PPP4R3B, PPP6R3, PRAC1, PRDM1, PRDM2, PRDX3, PRDX4, PRDX5, PRELID2, PRKAA1, PRKAB1, PRKAG1, PRKAR2A, PRKDC, PRKG1, PROX1, PRP4K, PRPF38B, PRPF40A, PRPF8, PRR14L, PRR15, PRR15L, PRRC2B, PRRC2C, PRXL2A, PSAP, PSEN1, PSMA1, PSMA2, PSMA3, PSMA5, PSMB3, PSMB6, PSMB7, PSMB9, PSMC3, PSMC5, PSMD1, PSMD11, PSMD3, PSMD7, PSMD8, PSME1, PSME3IP1, PSMF1, PSMG4, PTAR1, PTBP3, PTEN, PTGER4, PTGES3, PTGR1, PTK2, PTK6, PTMA, PTMS, PTP4A2, PTPN1, PTPN11, PTPN18, PTPRC, PTPRE, PTPRF, PTPRG, PTRHD1, PTTG1IP, PUM1, PUM2, PUM3, PYGB, PYM1, PYROXD1, R3HDM2, RAB11A, RAB11FIP1, RAB14, RAB15, RAB18, RAB1A, RAB21, RAB22A, RAB2A, RAB32, RAB3GAP2, RAB40B, RABAC1, RAC1, RAC2, RAD21, RAD23B, RAD50, RALA, RALGAPA2, RALGAPB, RALGPS2, RANBP1, RANBP2, RAP1A, RAP2B, RAPGEFL1, RASA2, RASAL2, RASEF, RASGEF1B, RASGRP1, RAVER1, RB1CC1, RBBP6, RBCK1, RBM12, RBM17, RBM26, RBM3, RBM33, RBM39, RBM41, RBM47, RBM5, RBM6, RBM8A, RCC2, RCOR3, RCSD1, RDH10, RDH13, REEP5, REEP6, REG4, REL, RESF1, REST, RETN, RETSAT, REV3L, REX1BD, REXO2, RFC1, RFXANK, RGCC, RGS1, RGS10, RGS2, RHEB, RHEX, RHOB, RHOBTB3, RHPN2, RICTOR, RIF1, RIN2, RIOK3, RMDN1, RMND5A, RNASE1, RNASE6, RNASEK, RNASET2, RND3, RNF114, RNF13, RNF139, RNF186, RNF19A, RNF213, RNF216, RNF40, RNF5, RO60, ROCK1, ROCK2, ROMO1, RORA, RPA3, RPF1, RPN2, RPP14, RPP21, RPRD2, RRBP1, RREB1, RRP1B, RRP7A, RSBN1, RSBN1L, RSF1, RSL24D1, RSPRY1, RSRC2, RSRP1, RTCB, RTF1, RTL8A, RTN3, RTN4, RTRAF, RUBCNL, RUNDC1, RUNX1, RWDD1, RYBP, RYK, S100A10, S100A11, S100A14, S100A4, S100A6, S100A9, SACK1F, SACK1H, SAMD12, SAMD4B, SAMHD1, SAMSN1, SAP18, SARAF, SARNP, SAT1, SATB2, SBNO1, SCAF11, SCAMP2, SCAND1, SCARB2, SCOC, SCP2, SDC4, SDCBP, SDCBP2, SDHA, SEC11C, SEC16A, SEC23B, SEC31A, SEC61A1, SEC61G, SEC62, SEC63, SECISBP2, SEL1L, SELENBP1, SELENOK, SELENOM, SELENOP, SELENOT, SELENOW, SEM1, SEMA5A, SENP2, SEPHS2, SEPTIN6, SEPTIN7, SERF2, SERINC1, SERINC2, SERINC3, SERINC5, SERPINA1, SERPINB1, SERPINB5, SERPINB6, SERPINE1, SERTAD1, SETD2, SETX, SEZ6L2, SF1, SF3A1, SF3B1, SF3B3, SF3B5, SFPQ, SFRP2, SFT2D2, SGSM3, SH2D1A, SH2D2A, SH2D3A, SH3BGRL3, SH3BP1, SH3GLB1, SH3KBP1, SHARPIN, SHPRH, SHROOM3, SIAH2, SIPA1L1, SIPA1L2, SIRAL2, SIRT6, SKAP1, SKIC3, SLA, SLBP, SLC11A1, SLC11A2, SLC12A2, SLC12A7, SLC1A5, SLC20A1, SLC20A2, SLC25A25, SLC25A36, SLC25A37, SLC25A5, SLC25A6, SLC26A3, SLC26A6, SLC2A1, SLC2A3, SLC33A1, SLC35E1, SLC35E4, SLC35F5, SLC38A1, SLC38A2, SLC39A1, SLC39A7, SLC3A2, SLC40A1, SLC44A2, SLC4A1AP, SLC50A1, SLC52A2, SLC5A3, SLC6A8, SLC75A1, SLC7A1, SLC7A5, SLC7A6, SLC7A6OS, SLCO4A1, SLFN5, SLIRP, SLMAP, SLPI, SMAGP, SMAP2, SMARCA2, SMARCC1, SMARCD2, SMC1A, SMC5, SMG1, SMG7, SMIM14, SMIM19, SMIM22, SMIM30, SMPD3, SMS, SNAP29, SNRNP200, SNRNP70, SNRPB, SNRPB2, SNRPC, SNRPD1, SNRPD2, SNRPG, SNTB2, SNX13, SNX27, SNX3, SNX5, SNX6, SNX9, SOD1, SOD2, SOD3, SORL1, SOS1, SOS2, SP1, SP100, SP110, SP140L, SPAG9, SPARC, SPAST, SPATS2L, SPCS1, SPCS2, SPEN, SPG21, SPG7, SPINK1, SPINK4, SPINK5, SPINT1, SPINT2, SPIRE2, SPP1, SPPL2A, SPPL2B, SPPL3, SPR, SPTAN1, SPTBN1, SPTSSA, SQOR, SQSTM1, SRC, SRCAP, SREBF1, SREBF2, SREK1IP1, SRFBP1, SRGAP1, SRGN, SRI, SRM, SRPRA, SRPRB, SRRM2, SRSF2, SRSF3, SRSF4, SRSF5, SRSF6, SRSF7, SRSF9, SSBP1, SSNA1, SSR3, SSR4, SSU72, ST14, ST6GALNAC1, STAG2, STAT1, STAT3, STAT6, STK10, STK17A, STK17B, STK26, STMN1, STMN2, STT3A, STT3B, STUB1, STX16, STX4, SUB1, SUCLG2, SUCO, SUGP2, SUGT1, SUMF2, SUMO1, SUMO2, SUN1, SUPT6H, SUZ12, SYF2, SYK, SYNCRIP, SYNE2, SYNGR2, SYNJ2, SYNRG, SYPL1, SYTL2, SYTL3, TACC1, TACC2, TACSTD2, TAF11, TAF15, TAF7, TAGAP, TAGLN2, TALDO1, TAMALIN, TANK, TAOK1, TAP1, TAPBP, TARBP1, TARS1, TATDN1, TAX1BP1, TBC1D10C, TBC1D22A, TBC1D8B, TBCA, TBL1XR1, TC2N, TCEA3, TCEAL8, TCEAL9, TCF20, TCF4, TCF7L2, TCIM, TCIRG1, TCL1A, TEAD1, TEN1, TENT5C, TERF2, TERF2IP, TEX264, TFCP2L1, TFDP1, TFF3, TFG, TFRC, TGFBR2, TGIF1, TGOLN2, THBS1, THEMIS2, THOC2, THOC7, THRAP3, TIMM10, TIMM17A, TIMM8B, TIMMDC1, TINAGL1, TIPARP, TJP1, TJP2, TLCD2, TLE5, TLK1, TLN1, TLR2, TM2D2, TM4SF1, TM9SF4, TMA16, TMA7, TMBIM1, TMBIM6, TMC4, TMC8, TMED10, TMED2, TMED4, TMEM106B, TMEM123, TMEM126B, TMEM131, TMEM140, TMEM14A, TMEM160, TMEM170A, TMEM176A, TMEM176B, TMEM179B, TMEM181, TMEM208, TMEM214, TMEM219, TMEM230, TMEM258, TMEM259, TMEM265, TMEM45B, TMEM50B, TMEM54, TMEM63A, TMEM87A, TMEM87B, TMEM98, TMF1, TMOD3, TMPRSS2, TMPRSS4, TMSB10, TMSB4X, TMT1A, TMX4, TNFAIP3, TNFAIP8, TNFRSF13C, TNFRSF18, TNFRSF1A, TNFRSF1B, TNFSF10, TNK2, TNPO1, TNRC18, TNRC6B, TNS3, TOB1, TOB2, TOMM20, TOMM7, TOMM70, TOP2B, TOR1AIP2, TP53INP1, TPCN1, TPD52, TPGS1, TPI1, TPM3, TPM4, TPR, TPSAB1, TPT1, TRAF3IP3, TRAK1, TRAK2, TRAPPC1, TRAT1, TREM1, TRIB1, TRIB3, TRIM2, TRIM22, TRIM24, TRIM31, TRIM56, TRIO, TRIOBP, TRIP11, TRIP12, TRIP6, TRIR, TRMT112, TRMT6, TRPC4AP, TSC22D2, TSC22D3, TSPAN14, TSPAN15, TSPAN3, TSPAN6, TSPO, TSPYL1, TST, TTC1, TTC14, TTC3, TUBA1A, TUBA1B, TUBB2A, TUBB4B, TUG1, TUT7, TXLNA, TXN, TXNDC17, TXNDC5, TXNIP, TXNRD1, TYMP, TYROBP, U2SURP, UACA, UBA2, UBA5, UBA52, UBALD2, UBB, UBC, UBE2D3, UBE2G2, UBE2N, UBE2R2, UBE2S, UBE2Z, UBE3A, UBE4A, UBL3, UBL5, UBTF, UBXN4, UBXN7, UCHL3, UCP2, UFL1, UGGT1, UPF1, UQCC3, UQCR11, UQCRB, UQCRC1, UQCRH, UQCRQ, USB1, USP10, USP22, USP34, USP48, USP7, USP9X, UTP14A, UTP23, UTRN, UXT, VAMP3, VAMP5, VAMP8, VAPB, VASP, VCAN, VCL, VCP, VDAC3, VDR, VEGFA, VEZF1, VGLL4, VIL1, VILL, VIM, VMP1, VPS13A, VPS13C, VPS28, VPS35, VPS36, VPS37B, VPS41, VPS4A, VSNL1, WASL, WDFY1, WDR43, WDR48, WDR59, WDR6, WDR82, WEE1, WFDC2, WIPF2, WIPI1, WNK1, WNK2, WSB1, WWP2, XIAP, XPO1, XPO6, XRCC5, XRCC6, XRN1, XRN2, XRRA1, YAF2, YBEY, YBX1, YBX3, YIPF2, YIPF4, YLPM1, YME1L1, YPEL2, YPEL3, YPEL5, YTHDF1, YTHDF2, YWHAB, YWHAH, YWHAQ, YWHAZ, YY1AP1, ZBTB16, ZBTB18, ZBTB21, ZBTB35, ZBTB38, ZBTB43, ZC3H18, ZC3HAV1, ZCCHC14, ZCRB1, ZDHHC3, ZDHHC9, ZEB2, ZFC3H1, ZFP36, ZFP36L1, ZFP36L2, ZFR, ZHX1, ZKSCAN1, ZMAT2, ZMIZ1, ZMIZ2, ZMYND8, ZNF106, ZNF121, ZNF148, ZNF195, ZNF207, ZNF217, ZNF24, ZNF276, ZNF292, ZNF326, ZNF331, ZNF33A, ZNF33B, ZNF37A, ZNF503, ZNF511, ZNF587, ZNF593, ZNF598, ZNF621, ZNF638, ZNF644, ZNF652, ZNF703, ZNF704, ZNF768, ZNF791, ZNF91, ZNRD2, ZNRF3

Column: CTM2-14-e1659-s002.xlsx-EPCAsSource-Unnamed_2
Genes (81): ACTR2, ADAM10, ADAM15, ADAM17, ADAM9, ADGRE5, AFDN, AGTRAP, APP, ARF1, ARF6, ARPC5, B2M, BMP2, CALM1, CALM2, CALR, CCL15, CD55, CD58, CD59, CD99, CDH1, CGN, COL16A1, EFNB2, F11R, F12, FABP5, FAM3C, GDF15, GNAI2, GNAS, GRN, HBEGF, HEBP1, HLA-A, HLA-B, HLA-C, HLA-DRA, HLA-DRB1, HLA-E, HLA-F, HMGB1, HSP90AA1, HSP90B1, HSPA1A, HSPA4, HSPA8, ICAM3, IL18, JAG1, LAMA3, LAMB3, LAMC2, LGALS3BP, LGALS9, LIN7C, LMAN1, LRPAP1, MDK, MIF, MMP7, NAMPT, NECTIN1, NECTIN2, PKM, PSAP, PSEN1, PVR, SEMA3C, SERPINA1, SERPINE2, SLPI, SYK, TGS1, THBS1, TIMP1, VEGFA, VEGFB, ZG16B

Column: CTM2-14-e1659-s002.xlsx-EPCAsSource-Unnamed_3
Genes (88): ABCA1, ADCY7, ADGRE2, ADGRE5, ADRB2, APLP2, C5AR1, CANX, CCR1, CD151, CD163, CD2, CD247, CD3D, CD3G, CD4, CD44, CD46, CD47, CD48, CD55, CD63, CD74, CD81, CD82, CD8A, CD8B, CD9, CD93, CD96, CD99, CXCR4, ENG, F11R, FCGR2A, FPR1, FPR2, FPR3, GPNMB, HAVCR2, HLA-F, IL6R, INSR, ITGA4, ITGA5, ITGA6, ITGAE, ITGB1, ITGB2, ITGB7, KLRC2, KLRD1, KLRG1, KLRK1, LAMP1, LAT, LDLR, LILRB1, LILRB2, LRP1, LRP10, MCFD2, NECTIN2, NRP1, NRP2, NUCLEOLIN, PECAM1, PILRA, PLXND1, PTPRC, RACK1, RXRA, SDC1, SIRPA, SLC1A5, SMAP1, SORL1, TFRC, TGFBR1, TGFBR2, THBD, TIGIT, TLR2, TLR4, TNFRSF1A, TNFRSF1B, TREM2, TSPAN14

Column: CTM2-14-e1659-s002.xlsx-EPCAsSource-Unnamed_8
Genes (54): ACTR2, ADGRE5, AFDN, AGTRAP, APP, B2M, CALM1, CALM2, CALR, CD55, CD58, CD59, CD99, CDKN2A, CGN, CHDH, CRYGC, F11R, F12, FABP5, FAM3C, GNAS, GRN, HBEGF, HEBP1, HLA-A, HLA-B, HLA-C, HLA-E, HMGB1, HSP90AA1, HSP90B1, HSPA1A, HSPA4, HSPA8, IL18, JAG1, LIN7C, LMAN1, LRPAP1, MDK, MIF, NAMPT, PKM, PSAP, PSEN1, PVR, SLPI, SYK, TGS1, THBS1, TIMP1, VEGFA, ZG16B

Column: CTM2-14-e1659-s002.xlsx-EPCAsTarget-ligand
Genes (90): A2M, ACTR2, ADAM10, ADAM17, ADAM9, ADGRE5, ADM, AGTRAP, ANXA1, APOC2, APOE, APP, AREG, ARF1, ARF4, ARF6, ARPC5, B2M, C1QB, CALM1, CALM2, CALM3, CALR, CCL5, CD14, CD160, CD46, CD55, CD8A, CD96, CD99, CKLF, CTSG, CXCL16, CXCL2, CXCL3, CXCL8, EREG, F11R, FABP5, FAM3C, FN1, GNAI2, GPI, GRN, GSTP1, GZMA, GZMB, HBEGF, HLA-A, HLA-B, HMGB1, HSP90AA1, HSP90B1, HSPA8, ICAM1, IL1B, LGALS1, LGALS9, LMAN1, LRPAP1, LTB, MIF, NAMPT, NRG1, PKM, PLAU, PSAP, RETN, S100A10, S100A4, S100A8, S100A9, SEMA4D, SERPINA1, SPP1, SPTAN1, ST6GAL1, TGFB1, THBS1, TIGIT, TIMP1, TIMP2, TLN1, TNFSF12, TNFSF13, TNFSF13B, VCAN, VEGFA, VIM

Column: CTM2-14-e1659-s002.xlsx-EPCAsTarget-receptor
Genes (86): ADGRE5, ADRA2A, ALCAM, AMFR, APLP2, AQP1, C1QBP, CANX, CAP1, CD44, CD47, CD55, CD63, CD68, CD81, CD82, CD9, CD99, CEACAM5, CFTR, EGFR, EPHB2, ERBB2, ERBB3, F11R, HLA-F, IGF2R, IL2RG, INSR, ITGA2, ITGA3, ITGA6, ITGAV, ITGB1, ITGB5, ITGB8, JAG1, KCNN4, KCNQ1, LAMP1, LDLR, LGR4, LRP1, LRP10, LRP5, LRP6, LSR, LTBR, MCFD2, MET, MUC1, NCSTN, NECTIN1, NECTIN2, NOTCH1, PARD3, PLAUR, PLD1, PLXNB1, PLXNB2, PTGER4, PTPRA, PVR, RACK1, RAMP1, RXRA, RYR2, SCARB1, SDC1, SDC4, SIGIRR, SLC1A5, SMAD3, SMAP1, SORL1, SORT1, ST14, TFRC, TGFBR2, TNFRSF11B, TNFRSF12A, TNFRSF14, TNFRSF1A, TNFRSF21, TSPAN14, TSPAN15
